Paper: PMC7486102 (part 3 of 3)
Source: Rummagene, which extracts columns of genes from supplementary tables. Genes are given as human symbols even where the study used another organism, and not in the table's order.

Column: aba1190_Table_S1.xlsx-TFs_10X-List_of_transcription_factors_identified_from_10X_scRNA-seq_library_analysis
Caption: aba1190_Table_S1.xlsx
Genes (122): CREB3L1, MAGED1, HEY2, FANK1, CBX7, JUNB, MXD3, NFATC2, ELL2, NFKBIA, GLIS1, NR2F6, LMO2, PRRX1, DOT1L, HAND2, DBP, NANOG, ASXL3, FOS, ID1, MAD2L2, SKOR1, DNMT3B, SRY, SP5, JUND, TEAD4, JUN, PRDM14, LHX6, LHX3, ZIC2, SSBP4, EPAS1, AHRR, HAND1, UTF1, NPAS1, ATOH8, GLIS3, TP73, KLF3, ASCL2, PRDM8, DENND4A, ETV4, SOX2, CDX2, CARF, FOXH1, ALX4, DLX3, ARX, ZEB1, BEND6, JARID2, CREBRF, NR1H2, SP100, NFATC4, FOXC2, HLX, TFEB, ARNT2, CITED4, CAVIN1, SHOX, POU5F1, CTCFL, HIF3A, FOXD3, ZNF467, NFIC, BATF2, KLF4, POU5F1B, CITED2, DNMT3L, TET1, NIBAN2, SOX11, ADORA3, SNAI2, PRRX2, MICAL2, SIRT7, EHF, IRF1, FOSB, MYCN, MSX1, TFCP2L1, TCF4, FOXL1, NR3C1, ARID5B, NEUROG2, ALX3, MAF, ARID3B, FOSL1, ZNF414, ZNF580, HOPX, EGR2, NR2F2, HPN, SALL4, OTX2, HOXA1, ZFP42, DRAP1, ZIC5, ZSCAN10, KLF6, MXD4, KLF2, ZIC3, ZBTB7C, FOXA3, HOXB1

Column: aba1190_Table_S1.xlsx-Variable_TFs-List_of_variable_transcription_factors_identified_from_scATAC-seq_libraries_across_reprogramming
Caption: aba1190_Table_S1.xlsx
Genes (288): TBX4, RELA, SREBF1, NEUROD2, FOXL1, NRL, HNF1A, TEAD3, NFIA, GLIS3, SMAD3, RFX2, RUNX3, SP3, NR3C1, PAX1, KLF14, HNF1B, PAX3, FOXC1, SP8, POU3F1, ZNF354C, BHLHE22, TGIF2, FOXO6, TBR1, CUX1, OTX1, NHLH1, CEBPE, HSF1, SP1, JUND, SP4, E2F6, POU6F2, TBX1, FOXP1, TBX5, DBP, FOXG1, ZBTB7C, YY2, ESRRB, CUX2, REST, MZF1, HMBOX1, TFE3, MEF2A, ELF4, NFKB2, MSX2, NRF1, NR2F1, HOXD11, IRF2, HEY2, TBXT, EGR1, CREB1, PITX3, ATF4, GLIS1, ELK4, TEF, DUXA, PAX9, CREB3, ZBTB7A, KLF13, ONECUT2, POU3F4, NFATC2, MAX, MNT, ONECUT3, POU5F1B, EGR2, E2F4, XBP1, OLIG1, PROP1, TBX21, HOXC13, MEF2D, ALX3, MAFF, FOXH1, MEIS1, HSF4, FIGLA, HESX1, TP63, HOXC10, CEBPD, DUX4, GBX2, GSC, TP53, ZBTB18, ETV4, ELF1, HIC2, RFX3, ZIC1, MSX1, TFAP2C, ZBTB7B, GATA3, BHLHE23, NFIX, FOXP2, HES5, JDP2, SRY, FOSL2, HOXA5, HOXB13, NFKB1, NFATC3, EOMES, KLF16, BHLHE41, TFEB, E2F1, FOXD1, GATA5, ID4, POU2F1, JUNB, EHF, PAX5, FOXB1, NEUROG2, SPDEF, POU4F3, SOX10, E2F2, FOXO3, CENPB, ESR1, CEBPA, NKX2-8, FOXP3, ZNF740, POU3F2, HSF2, MEIS3, IRF8, OLIG3, MIXL1, MTF1, GLIS2, TP73, HOXD13, IRF1, THAP1, MLX, ZIC4, RUNX2, RARA, TGIF1, ELF5, SPIB, HNF4G, MLXIPL, E2F7, NKX2-3, TFAP4, TEAD1, FLI1, CTCF, GRHL1, RXRB, REL, FOSL1, ELK1, PAX7, POU1F1, MSC, TFAP2A, NR3C2, EBF1, ETV5, HLF, ESR2, RFX4, CREB3L1, MAFK, BSX, HOXD12, USF2, OLIG2, ETV6, FOXI1, SCRT2, EGR3, MYBL2, ZBTB33, JUN, SRF, SNAI2, FOXC2, BATF3, ETV2, YY1, HOXC11, ZNF143, FOXF2, PHOX2A, STAT3, PLAG1, GATA2, ETS1, INSM1, SPIC, MEIS2, NFIL3, NKX3-2, POU2F2, SP2, HES7, EGR4, POU4F2, NR2C2, PPARG, TFEC, ZIC3, NFIC, POU4F1, KLF5, NFYA, ELF3, MYBL1, BHLHE40, BARHL2, ELK3, FOXO4, ZNF410, TBX20, GCM1, IRF7, HOXA13, PKNOX1, TCF7L2, ISL2, MAFG, FOS, SCRT1, TEAD4, MEF2C, OTX2, NFE2, TBX19, VENTX, ATF7, RFX5, TCF3, NR4A2, TFAP2B, ERF, HINFP, ETV1, SOX21, FEV, SPI1, FOXD2, STAT1, ERG, NFYB, TCF4, ETV3, GSC2, TBX2, FOXA1, E2F8, HEY1, IRF9, USF1, GLI2, RORA, CEBPG, SOX8, CEBPB, RXRG, ZEB1

Column: aba1190_Table_S1.xlsx-Variable_TFs-Unnamed_4
Caption: aba1190_Table_S1.xlsx
Genes (155): EGR2, TFAP4, DUXA, E2F1, HSF4, TCF3, OLIG1, ATF4, KLF5, ETV5, POU3F3, GATA2, MIXL1, SPIB, JUNB, FEV, HSF2, SRY, TBX4, GATA5, EVX1, OTX2, JUND, ESR2, ISL2, ERF, BHLHE22, ESRRB, ETV2, TEAD4, XBP1, NEUROD2, TEAD1, RARA, NR3C2, HES5, HLF, MLX, STAT3, BARHL2, LEF1, FOXP2, ELF5, TEAD3, MSC, ETV3, ALX3, FOS, ELK4, ESR1, HNF4G, REST, NR4A2, NFATC2, SPDEF, ETV4, HES7, INSM1, IRF8, TFE3, NKX3-2, CREB3, HEY1, ZNF143, EHF, MEF2D, TFAP2C, POU3F1, HOXA2, FOXO3, MEF2B, HSF1, ETS1, FOXD1, ETV6, HOXD13, POU2F2, BARX1, POU1F1, NFKB2, CDX2, NFE2, NRL, TEF, NFKB1, ERG, RFX4, BATF3, POU3F2, HEY2, PPARG, TCF4, HOXA13, NFIL3, ETV1, CTCF, RFX2, FOXP1, STAT1, BHLHE23, SMAD3, GCM1, SOX10, PAX5, MLXIPL, TGIF1, ELF1, JDP2, RHOXF1, POU2F1, TFAP2B, ELF3, NR2F1, FLI1, NFATC3, SP2, ZEB1, NKX2-8, ELK3, RELA, NEUROG2, EGR4, HOXC10, SCRT1, NR3C1, MNT, GATA3, RFX5, TP53, TGIF2, ATF7, MEF2A, HOXB13, ZBTB18, MTF1, SP3, JUN, TP63, OTX1, TP73, PAX9, ELF4, MAFK, RFX3, FOSL1, RORA, KLF16, CENPB, THAP1, REL, TBX1, EGR3, POU5F1B, POU3F4, FOSL2

Column: aba1190_Table_S1.xlsx-Functional_targets-Unnamed_1
Caption: aba1190_Table_S1.xlsx
Genes (600): ACKR3, CDC42BPG, MEF2A, ADAM28, INHBA, SMIM20, MOCS3, OSR1, KIAA2013, DCP1B, TGM6, TRIM55, ARSJ, RNH1, LPAR1, MAP3K7CL, EHD2, ZC3H12A, GPR39, FNIP2, KCNF1, ISYNA1, CACNA1A, LTBP1, BTBD16, MAP4K4, SLC25A45, SH2D4A, TEK, TNFRSF12A, TTPAL, GRAP, CDK5R1, MYPN, LMNA, S1PR3, PHF21B, TJP2, PDE7B, KLF2, C11orf68, CITED4, COQ2, YWHAQ, SELENOM, ZNF469, MECOM, THEM4, DHRS3, TIPE3, KHDRBS3, OSER1, QTGAL, RAB27B, ERRFI1, GON7, CNIH3, FAT4, JMJD1C, HPCAL1, DSEL, GRHL1, HAAO, GREM1, TMEM184C, LAMC1, UBAP2, UBE2E1, CLDN14, MNT, ANXA2, SLC35E2B, CAMK2A, ARTN, ZNF385B, SMURF2, SLC1A7, SCAND1, CD9, PBRM1, PRAG1, NEDD4, HAS2, HTR6, SLC35F4, SMIM21, XYLT1, SCG2, CRYBG3, FGFBP3, LRRC4C, SPACA3, CDADC1, CYTH4, TEX29, GDAP2, PLPP4, BNC1, ENAH, CDS1, MICALL2, FARP1, TMCO5A, STK32B, LTBP2, CARD19, TRUB2, TNFSF18, SLC22A4, ACIN1, SMAD3, PDE4B, MALL, CREB3L1, CDCA7, CYB5R2, SYNM, TMEM270, GPC1, DGKI, ANK1, KCNJ15, PRDM10, PTK7, FYB2, TMEM72, ANXA8L1, EGFR, WFDC3, PTH1R, CSPG4, ART4, KIF27, GLI2, SMNDC1, NIPAL2, PMEPA1, ABCC12, IDO2, FBXO42, RAB14, SNIP1, PXDC1, TRPV2, LZTS1, STAT5B, ETV6, MICAL2, TGFBI, USP36, IQGAP2, ARHGAP32, ZNF507, DCBLD2, MAP3K20, CDH4, SOD2, TNRC6B, MYEOV, RBMS1, NR1D2, GMDS, TM4SF1, DRC10, DACT1, NCEH1, LHFPL6, HECTD2, S100A3, B4GALNT2, DLK1, ABCC1, ATG14, CAPN2, CCDC71L, KIF13A, TMEM144, GRIK2, VTI1A, MMP17, REPS1, TGFBR2, MTNR1B, FOXO3, SOCS5, XDH, ALX4, SLIT3, BDKRB2, GLMN, REP15, METTL27, ATXN1, LRP4, NR0B2, SERP2, THBS1, TACSTD2, DMRT2, NRSN2, ADAMTS2, ZNF251, SLC6A6, TAF1B, GLDC, POU2F2, TSPAN2, PLAG1, THEMIS2, IGFBP4, ITM2C, SYNDIG1, PXDN, CTTN, CDH2, OXTR, ASPHD2, MAP2, IL37, TBC1D5, DOCK10, PRKCE, COPS6, RIN2, SNX6, VWA2, IDS, XRCC1, PFKP, FRMD4A, ADAM12, IL31RA, DPYSL2, KCTD7, HECW2, RGS17, SSBP3, HES4, SLC1A2, PSCA, PDE4DIP, CACHD1, LRRC17, MRPS22, CRACR2A, CDYL, CIMAP1C, MYO10, STK31, VGLL4, ITGA3, PLEC, BMPER, TEX48, TBXAS1, WFS1, PIP5K1A, INPP5A, DNAH5, CDH17, CDA, ANXA5, TSPAN5, HS6ST1, NGF, UQCRHL, PLEKHA5, NTSR1, FNDC3B, KCNS2, ANO6, FGF12, BFSP1, CRYBG1, BNC2, CCDC12, PI4KB, CLDN16, EXOC3L4, PIM1, NFATC2, SPOCK1, EVL, EFR3A, HMCN1, SPMIP3, ADGRL4, ZSWIM6, TRAF6, NDST1, TP53BP2, XPNPEP1, MAP2K3, CHSY1, BPNT2, ALKBH3, PCBP3, HHIPL2, CD163L1, COL7A1, TRPV1, PTK2, ARF6, ZNF462, ITPR2, SH3GL1, PXDNL, PPIF, ACTL7B, MMP2, DSTYK, KIF2B, ZNF655, FGGY, PDCD6IP, CILK1, TRIM45, QTMAN, ACO1, GALM, ADGRG6, ME3, COL21A1, APLP2, GRAMD2B, MMP10, EPHA2, LRFN5, TNFRSF6B, SMYD3, NT5DC3, CDCP1, TUBB6, NAA30, GALNT15, ACVR1, UTP25, ELAPOR1, ZCCHC24, RASA4B, SHANK2, RUVBL1, INSIG1, MYH15, SASH1, HROB, SLC35F5, ZNF608, CYSLTR2, SIGLEC15, CDK17, MRGPRX2, MAPKAPK2, TBX3, OPTC, NFIX, TENM2, FGFRL1, SLC25A37, NIBAN2, RNF7, CA12, PPTC7, PLB1, PDE3A, F2RL1, FOXQ1, ZCCHC14, CAMK1D, CARD16, ERCC1, GNA14, RREB1, MGAT5, COL5A1, SH3TC2, A4GALT, MTMR7, FGFBP1, BCL3, GPX4, TBC1D22A, TRIB1, MRPL11, MCCC2, ACTBL2, COX7A2L, SERPINE2, FNDC3A, ZCCHC7, GATB, TMPPE, GNA15, ABLIM3, PHLDB1, SOCS3, CSTF2T, ITGB1, MAMLD1, PPARD, RAPGEF1, PSG2, SARAF, NREP, GDNF, TFAM, SACK1C, KIAA1755, KANK1, IGDCC4, SYT14, YAP1, EN1, NEDD9, DLC1, RASD1, WDR75, PTGS1, KIAA0930, PRSS3, PTPN1, SSPN, LRRN3, TCAF2, ADORA2B, SAMD3, LAPTM5, ZFP36L1, PMAIP1, ULK4, BPGM, HRH1, CAVIN2, SLC20A2, SS18, LDB2, CHN1, SPP2, NRP1, HPD, CUX1, ACTR1B, ATOX1, HHAT, OTOL1, SLX4IP, MFGE8, PTPN5, EPAS1, SOWAHB, MTAP, SNX33, TCF7L2, GSR, CACTIN, DEPDC5, PSMD4, MAPKAP1, LDLRAD2, ALOX5AP, SLC9A1, IFRD1, LRRFIP1, ASB5, ISLR, CDIN1, TXNDC16, ZNF511, FARS2, EEA1, SHISAL1, LRATD1, FHIP1A, CARS1, BCKDHB, COPS8, RIN3, CBLN1, CTAGE1, ARHGEF16, ZNF23, DNAJB12, RTN4, PRSS23, COLEC12, KLHL40, SNX19, RPL22L1, JADE1, ZBTB20, ITCH, GALNT2, NR2F2, ADGRL2, BOC, DNMBP, MMP20, DAB2, SVIL, ETS1, DUSP1, PRMT7, ATP6V1G1, KICS2, PHLDA1, ITPRID2, APOA1, SLC14A2, CYB561, DYSF, KRTAP2-3, SYNJ2, AGPAT4, ATP9B, PPP1R15B, CCDC9B, JUN, MMP7, RARRES1, VEGFC, DPYSL3, ACTL8, MED12L, SLC38A4, PTGER4, YPEL5, CCDC112, AGO2, MGLL, TFPI, CTLA4, TSPAN9, CPNE4, LHFPL2, ESD, LIMK1, ARHGAP17, NCKAP5, ZBED1, MESD, CRADD, PARD3B, LYST, HS3ST3A1, CSMD2, DYRK1A, CYP11B2, SGK1, MAEA, IL12A, HECTD1, NT5E, FHL2, RNF145, TWIST1, IER5, HIP1, MMP19, KIF2C, ELK3, RASA3, GRIA3, KATNIP, MACF1, ABCB9, FMNL2, C6orf62, INSYN2A, DOCK2, BCAR3, CCN4, WNT2, APOO, TMEM217, PSG5, NEDD4L, PFKFB3, SMG9, GMPR, IL24, GNA12, FAM216B, PALM2AKAP2, TIAM2, ASAP2, ALDH1A3, MOXD1, MTCL1, YTHDF3, ZNF620, RHOB, WDR25, LOXL4, ANGPT2, SEMA3A, ENC1, FEM1B, SLC67A1, GADD45A, SWSAP1

Column: aba1190_Table_S1.xlsx-Functional_targets-Unnamed_4
Caption: aba1190_Table_S1.xlsx
Genes (1898): GALNT16, THOC2, DPYSL3, RIMS1, RPS29, DUSP4, PDP2, C1GALT1, SHISA2, SRC, COL4A3, ARVCF, RAD23B, CUX1, HDAC2, FAM181A, CYRIB, UNC80, SBSPON, USP7, ARHGAP23, TRIML2, MDM4, NHSL3, CTSB, CAPN13, FA2H, ARHGAP5, SMIM30, SOWAHC, EIF4EBP1, DNAJC15, PPP1R1C, POTEA, TIMM21, CYP11A1, PROSER2, CBX7, IGF2BP3, SEZ6, ZNF716, CFLAR, CHST2, GATD3, PCARE, SRP68, SRSF10, NMNAT2, ANTXR2, LIMS2, INPP5B, PLA2G4A, SRRM1, AKAP17A, SCAND3, ZNF610, RAPGEF1, TNP1, ANO4, LRIG3, DTD1, ZMAT4, ROR2, FNBP1L, LRMDA, ABHD12B, PNISR, NPIPA7, HIVEP3, ICOS, DMXL1, ITGB5, NUDT12, ZBTB47, FOXP1, TP53INP1, BUB1, TLE4, AGAP3, SLFN12, NUDT15, ADO, CD2, NPIPB12, HFM1, KAT6B, LTK, KANK4, C10orf105, RAPGEF2, FZD4, GJA1, PCBD1, EFR3B, VIT, TMEM120A, ROBO2, PNRC1, AREG, TMEM171, PGBD3, GCNT4, SERPINA1, PSD3, PIAS1, CMKLR1, HEXIM1, ASB8, FNDC3A, SPTLC2, MBP, CDRT4, CSRNP3, LRP4, FAM107A, ITM2C, PLPP7, SLC25A16, RPS17, TRIB2, SMN1, STRA6, LMBR1, PPP1CC, PNO1, P2RX5, RPS6KC1, ITGAE, EIPR1, ANKRD10, CEMIP2, ZNF875, ABCC6, STRBP, LRRC37A3, KCNH3, RERE, BSDC1, SCD, REEP6, OR10AC1, PSTPIP2, PRTFDC1, ZFAND3, TUT7, MAPRE3, L1TD1, GPR18, BICD1, APBB2, CHRNA1, TYW2, SDCBP, OXSR1, STIM2, MUTYH, TBCD, HABP2, MAP2K3, PARD3, RBCK1, CHST11, COP1, EPGN, MCM5, BANK1, NRN1, TMEM135, CCN2, ISL1, TUBB4A, VPS39, PDS5A, TEKT3, SERPINE2, TJP1, DLEC1, NUP160, VAV2, PARP1, IL17RB, DCSTAMP, TMTC4, HDDC2, SATB2, MYOF, PIAS2, TEX13C, ANKK1, EFHD2, POT1, CPQ, ARSJ, TANK, CROCC, CPNE5, TIE1, ADCY9, OPTC, C12orf71, ANKRD40, VAV3, FAM20A, TMEFF2, MERTK, SCAF11, FAM110B, BCL2, HMGA2, TM9SF4, TRMT2B, AFF3, HSD17B3, INIP, AICDA, CEACAM16, PYGB, SPINT2, KCNAB1, AGL, FARS2, ZNF185, MMP16, LIPG, ST3GAL1, ERLIN2, CLMB, PCDH18, CACNG4, KIF13A, MT3, KIF26A, OTOS, LYZL1, EFCAB14, GPR37L1, MCUR1, RXRA, BET1, LEMD2, TLE1, AKAP7, CACNA2D1, RRAS2, AFF1, ERC2, EXPH5, SLC45A3, C1orf105, SPHKAP, CHRNE, YWHAQ, SLC29A4, PIK3R1, ADCY10, GRIK2, NEMP2, SETBP1, CHRM5, TSPAN18, HMCN1, FHIP1A, PRSS36, WDR5, BTG3, KLF5, GPR78, TLL2, RAB27B, ADI1, DLD, ARHGAP22, ITM2B, TRIM71, CDH1, ANKRD36B, WIPF3, LHFPL6, TSLIG2, MOGAT1, HMBOX1, SLC7A5, SMIM15, EPHX3, FEZ2, TACR1, RASSF10, PLAU, NRDC, BCOR, FBXO31, ZC3H4, RAB11FIP4, ARHGEF16, PRSS53, RBM19, ARPC1A, NFKBIA, SPIDR, CD200R1L, NACC2, AGRN, ME3, CACNG3, THRB, NEK10, UGCG, ALDH1L1, DLL4, SLCO1B3, KYAT1, GREM2, ASRGL1, SHCBP1L, TET2, SHISAL1, SMIM1, SIPA1L3, LRP3, EFEMP1, TMEM100, PEX39, GPR151, TMEM144, CHLSN, JARID2, PLSCR4, MYOM3, CCSER1, LRRC17, LGALS3BP, AKAP11, ACKR3, CCNG2, NCOA7, ARHGAP9, REPS2, HNRNPL, ADNP, MIS18BP1, RANBP17, PPIAL4F, TESMIN, TNIP3, BCL2L14, HSPA12B, NUP93, WNT9A, CLIC4, AFAP1, CAPN12, CDK11B, TNFSF4, EPHB1, SLC22A1, COL17A1, PLPP1, OGDHL, MAGEF1, ETV3, SHF, ZNF322, SLC9D1, SPOCK2, CMTM7, CALB1, VSTM5, EDN2, MRGPRX1, GAS7, PARP12, SNAPC3, ITLN2, CCNY, NUAK1, CASQ2, SLC17A5, SEMA3E, GPBP1, CLIC3, CEP170B, METTL4, PHLDA1, TMEM170B, TMEM139, NAGK, ARID5A, LCOR, TBC1D23, RFC3, KPNA2, NINJ2, PDZRN3, SPIN1, STAR, OR2A4, LRCH1, CR1L, LIMCH1, VKORC1L1, LDB2, COX6C, MICAL3, LDHAL6B, TPM1, HSPA12A, GLCCI1, SLC39A10, STRIT1, RGMA, GFPT2, PPP2R3B, SLC9B1, SIM1, PLAAT1, GRHPR, CAPZA3, RAD21L1, ZBTB20, MSL2, BTAF1, PROK2, RNF24, TECR, CD24, PCSK9, TOB1, BATF2, SEPHS2, HPF1, PPP2R1A, GATAD1, FAM107B, MSX1, KCNK9, GHRH, GATAD2A, TMEM234, ABRACL, EID1, UTS2B, DDX25, LARP1, ENTREP3, TAX1BP1, LPCAT2, VRTN, PLEKHG3, IPMK, ATF6, AKR1C1, EIF4G3, ERVH48-1, CLEC16A, SLC28A1, RAI14, LAMC2, LTBP1, SPP1, SUSD6, SPRY3, DUSP2, SELENOK, MGAT4D, INTS9, HS3ST5, HMGN5, ILDR1, F2RL1, LHX2, TMEM250, GRB14, GBA3, SCCPDH, APBA2, CD200, PALLD, NANS, TMEM215, RPS6KA2, NLRP12, TXNDC2, NOTCH2, LPIN2, CAPN3, KIRREL1, FRMD4A, RDH13, VLDLR, INHBB, SPTSSA, HGSNAT, PGBD5, NVL, MACROH2A2, ARL14EP, RPL29, ACTR2, SLC2A13, DNAH14, TRAK1, TUBG2, HSP90AA1, CFAP36, SEMA3D, NOS1AP, MT1E, NID2, NDUFS5, FEZF2, TBC1D14, ABI3BP, STON1-GTF2A1L, TMEM64, COMMD3-BMI1, WDR18, SSBP2, MMP24OS, SH3BP4, NBPF11, PLAUR, ADGRL2, EEF1A1, ITGB3, CACUL1, RBMS1, DLG2, ZRANB1, TUBB2A, PAPSS1, GRB10, IL40, MCTP1, RPTOR, DET1, KHDRBS3, ZNF74, POC1B-GALNT4, GBP6, NDST3, TSPYL5, KLRB1, JCAD, ZNF729, LBR, ZNF827, FOXK1, KLRD1, USP32, ZNF366, EPB41L2, ETF1, CEP295NL, MAP2K5, ANXA3, PTK2, DHX15, PTPN21, CPLANE1, UBALD2, SEMA6A, EYA1, MDFI, PMF1, TRAPPC13, ADCK1, MGAT4C, CDR2L, VIPR1, SESN1, OLFML3, MYO5B, INSM1, GASK1A, DCPH1, C1QTNF7, TRIM32, TRPS1, HMGCLL1, NRIP2, CIZ1, OR6C3, NOS2, ADAD1, GRIA1, ST3GAL4, TENT5A, GRAMD1B, NRBP2, NFKB2, SUSD2, CARD14, C7orf25, SH3GL3, SSPN, MYO1G, FASTK, PRKAR2B, NELL2, ROPN1, MAPKAPK2, WNT16, SEC23IP, PLEKHG1, PPARG, PIPOX, SCD5, SOX21, MRTO4, SLCO5A1, ATP12A, RWDD4, DEFB4A, FAM53B, ABLIM1, ARHGAP10, UBE2L3, ADAMTSL1, ZNF787, MRTFB, MICU2, ZFP64, GUCY2C, DNAH5, CLCNKB, RNASE12, EIF4EBP2, ATF7IP, CDH6, OSBPL3, OXGR1, ZP2, SLC23A2, FGFR1, TMPRSS11B, FXYD2, PUM3, TKT, KCNJ18, HS3ST3A1, APLN, CXorf38, GDNF, PPBP, PPP2R2C, TMTC1, RCC2, RIOK1, MFHAS1, MPRIP, MTA3, SHROOM3, RGS5, CDK18, SETD2, PDIK1L, KLF12, SLC3A2, CAMP, LLGL2, SPDYE10, CRHR2, DDI1, MKKS, HPDL, CELF2, PTBP3, ABCD1, SMIM20, APH1B, SPATA12, EXOG, SMN2, ABCC4, SESN3, PRDX6, GUCA1A, NBPF9, PTPRQ, ARF1, RLBP1, HEG1, CP, RALGPS2, VAMP8, SORCS2, PLXNA2, TACC2, TMOD2, GAL, ATG4B, EGF, GPAT4, GEMIN5, H3C8, BASP1, HNRNPA3, UBASH3B, TPO, ANAPC10, MYO7A, TCIM, KRCC1, FGF7, GAN, BCO2, GOLGA6L10, MAP3K7, CCDC71L, FST, EMCN, ZAP70, GSN, L3MBTL3, SESN2, MBD3, MMUT, CDKL4, DYRK1B, GSG1, ILDR2, CSDC2, STK17A, RORA, GHRL, COL5A2, WDR41, IQSEC1, CARS2, POC1B, TET1, ANO6, RPE65, PTAR1, ZBTB37, PDE4B, EEIG2, SH3RF1, SIPA1L2, MFSD2B, SCHIP1, OLFM3, ARID3B, SPMIP3, ETNPPL, RNF220, CHCHD4, SND1, RPUSD3, GRM1, LEPR, NEK9, WDR11, LRRC70, ZNF592, MEPE, TMEM17, NPIPB11, TMEM160, SALL1, BTBD16, AQP5, CILP, CLEC14A, STK11IP, CTSO, NRXN3, UBE2Q2, LRRC4, MYCBP2, ATAD5, TNNC1, PMEL, ZNF534, FHOD3, DDX10, RALB, MNMIP1, PBX4, WDFY2, LGI1, C12orf75, NPY4R2, TCP11, SPMIP2, YEATS2, FRMPD4, CERCAM, C1orf53, TLR5, CAB39L, ERCC6L2, PPP1R21, RHOD, PUF60, USP47, SLC35A5, NCKAP5, MYLK, MCU, MMP15, RPS6KA1, MKRN1, TRAM1L1, UGGT2, CDC14B, VRK2, LTBP4, ZNF625, ANGPT1, APOBR, EPS15L1, SSH1, DIS3L, POTEM, NOSTRIN, RAB6C, DCUN1D1, WDHD1, EBLN2, TMEM235, COL9A1, FRY, SLCO3A1, RNF19A, MEI4, EML6, ETV4, RELL1, CCDC177, WWC3, PTPRG, NT5C2, SUN1, CIROZ, AKIRIN1, KYAT3, DUSP21, ANK2, POMGNT1, ABTB1, NAB1, TAGLN2, CCL4, MGAT5, DAB2IP, SIM2, TTC39B, SMG7, ASAP2, CAAP1, STAB2, TPH2, DDX3Y, ARHGEF26, BFAR, ZDBF2, YPEL5, UGT8, PIM1, CWC27, AGK, FBXW11, FBN2, RPS3, TRERF1, KLF7, MORF4L1, NPVF, TRAPPC3, ME1, PTPRU, PPFIA1, ARFGAP1, ADAM18, PTHLH, GPD1L, GLI3, ZNRF2, DDX55, TPTE, ZNF695, NPSR1, MAN1C1, PPARGC1A, GLI2, PLEKHA7, SNCG, ICE1, CFAP126, MTM1, CSNK1D, MARK1, MUSK, GSX1, PALM2AKAP2, C19orf47, CLDN23, ARID1B, TBC1D5, PKD1L1, USP13, ZNF276, SEMA4D, UPK1B, TENT4B, NECTIN2, EXT1, ALPL, GFRA1, SSU72, SMYD2, IGFBP7, COMMD7, F11R, ZNF648, QTMAN, ZNF180, ATP6V1B2, ICA1, NBEA, FTSJ1, FAM240A, GPRC5A, NR2C1, RETREG1, KCNH4, DAG1, DNMT3B, PI15, CSNK1A1, RIPK1, NBPF20, CDC42EP3, NTSR2, ADGRA1, NR6A1, TEX44, SDC4, FAM167A, BANP, RFLNB, GSTA3, DLL3, PLCD3, ACTN1, MEI1, NBAS, SC5D, TULP2, NFASC, HELZ, LILRB5, KLF4, RNF217, CD83, SPNS2, LRFN5, GPHRA, SOCS2, TUNAR, ATP1B3, DENND2A, DAAM1, ENTPD4, C2orf92, ZNF611, LCLAT1, CPO, CSNK2A1, SLC4A7, PYDC2, EBF3, HTR2C, VWF, GSTP1, PELO, ST8SIA4, HPX, IMMP2L, SAA1, LGALSL, SCGB1D1, ASB1, INSYN2B, RAB4A, UBA6, CD48, TOM1L2, KNG1, EGFR, NAA20, SORBS2, BCL6, THSD7B, STOM, CYP2S1, SVIL, KCNE4, SKI, WAPL, CCDC112, RREB1, ZG16, CACNA2D3, AGTR1, BCAR3, ACSL6, CINP, HEATR1, RAD54L2, MTURN, PRDM1, NBPF12, HSBP1L1, OPCML, TLN2, DUSP8, LYRM7, TMCC1, SYDE2, GARIN2, PCK1, ZNF432, BIRC2, VSIG10, SGCD, PTER, GGACT, TSPAN17, SRRM3, MYOZ2, PDE8B, CAMK2D, PEX5L, ABRA, SERINC1, TEX35, HRH3, ACTL7B, TMEM18, CYP20A1, GRIN2C, PPL, ARHGAP12, ARHGEF28, DENND1B, NMBR, RAB39A, CDK11A, TNIP2, TMCC2, PLAAT5, DNAAF2, SLC14A2, UGP2, MN1, CLEC6A, PBX1, SNX31, SNX2, RAB36, HSPG2, DEPDC1, NDUFAF1, FZD7, SLC38A9, MAMDC2, PGRMC2, TBL1XR1, FNDC7, RASGRF2, CDR2, PPP3CC, FAM3C, SPRN, SAV1, CLK3, PAQR3, NPY, HAND1, RTN4, ADD1, EPPK1, FBXO15, CNNM3, PHEX, CENPL, KLHL26, RASEF, VCAN, STMN2, SAXO6, CLDND1, ATP5PO, CD247, PHLDA3, PPA1, GPC4, CHD1L, UXS1, ZFP30, GNAI1, GADD45G, FCGR2A, FAM187B, SH2D3A, SH3GLB2, GYG1, SLC29A3, RSPO3, C1orf87, NBPF8, PRDX1, PPARGC1B, DAO, GPM6A, RASAL2, DEFB107A, TIMP2, TSSK3, FKBP3, CTRL, PTCD2, MMEL1, EPS8, STRA8, SLC12A5, MAPK1IP1L, NHSL1, TMEM108, PIK3AP1, HMGA1, HMHB1, SLC25A44, VASH2, EFNB1, SSUH2, DLG5, CFAP53, FAM120AOS, SPATS1, XYLT1, RNF19B, KRT37, RNASET2, TXLNB, CTH, ENGASE, NECAB1, NCOA2, RBPJ, NDUFB7, HNMT, MAP4K3, STC1, VPS41, COL21A1, SLC4A3, LMNB1, KLF9, ICOSLG, CYB5B, AAGAB, RHOJ, ESCO2, OPALIN, PTPRC, ZNF697, SPOCK3, CALCRL, WDTC1, TMEM169, PAPPA, FAM221A, OR6S1, DEFB115, GCHFR, CCDC102B, HIPK2, TRAF3IP2, RAB11FIP1, PTPN5, PTGFRN, GHSR, RPRM, COL9A3, NSUN6, SH2D6, ALPG, TUBB6, ZMIZ1, ARHGAP15, POFUT3, NEK6, MYH9, FBXO7, LRRC55, PLEKHA3, TSN, TNFRSF11B, SPOPL, CHKA, ZNF652, ZNF589, ATP13A2, LOXHD1, TRAM2, PLXNB1, PRELID2, S100A6, XPO1, SMIM18, PACSIN2, SPATS2L, MVB12B, TREH, MND1, PDE11A, HDAC9, PRODH, KMT2C, DCTD, ACSF3, IRAK1, TJP2, WDR7, NCF2, RYBP, GOLGA7, PRKAR2A, DACT1, RIMKLB, AP3M2, LCORL, SRSF12, HAS2, ACTA1, BMP2K, SULF1, SKOR1, OR11H4, SPTY2D1, SMLR1, MAP4K4, FABP2, TMSB4Y, GNAL, ZNF517, SRGAP2, UBE2K, CRACDL, FAM124B, ARFGAP2, TGM1, RIN2, OTOF, LIPK, DIABLO, DAGLA, IGSF23, PRKACB, EPB41L1, CLXN, ZNF596, ZNF709, SERINC5, SACK1H, BARD1, RIMBP3, DRAM1, ARHGAP18, GOPC, ZNF18, MYO10, TINCR, THOC3, TIAM2, SORL1, CDCA7L, B3GNT7, RGPD2, SERPINB9, ASCC3, PRAG1, PSAP, SCN7A, DBX1, TSLIG1, ZNF541, DAPK1, MAP7, PAK4, CANT1, DCN, PREX1, NAT2, PRLR, GABRP, DOK7, GRHL2, CAMTA1, GCNT3, ACKR2, GCNT2, ACOX1, ZMYND8, TGIF2, CX3CL1, C1QTNF3, ANKRD13C, COMP, TPBGL, FAM131A, LUZP2, PKP2, APOF, PTX3, ZNF318, SUCLA2, VEPH1, KIF26B, SULF2, PLAAT4, NECTIN3, KRTCAP3, FAM131B, EMP2, TENT5B, RUFY1, KIF5B, RAF1, PLXND1, LMX1B, CXCL13, PTGIS, SEL1L3, PDGFB, NNT, BAMBI, HOXA1, KCTD14, PRR16, TIMCC, CAV2, C2CD3, TMEM150C, FBXO40, GREB1L, YTHDF3, SLC46A3, ADARB1, GPR20, PHTF2, SH3PXD2B, PODXL, IL34, CDH13, SLC29A1, SATB1, DAB1, ZNF696, ARFGEF2, KLF13, KLRG2, BRDT, FBLN2, RAD18, CCDC85C, FCSK, TFPI, ADCY7, NR2F2, ATAD3B, KIAA1217, PIK3R3, SRSF7, PSD2, DSCAM, ST3GAL6, SLC16A7, NBDY, RARS2, ATXN7L1, PARD3B, FOLR1, QSOX2, TM7SF2, TINAG, SFTPB, NKAIN2, AUH, SIAH3, AGTPBP1, KY, TMEM61, LIPH, EIF3G, LMAN1, CWC22, ZNF777, COL25A1, TBL2, SOX2, TRIM37, CARTPT, SYT1, RASSF9, FXYD4, PHYHD1, TYRO3, COL26A1, SLC2A14, SMPD3, INSYN2A, KLF6, PHIP, RAP1GAP2, NANOS1, TRIM2, ABCA4, KIF2B, ETV5, SACM1L, SUCLG2, ABLIM2, UQCRH, MYCT1, GBP1, PKP1, HTR7, SLC47A1, THADA, FMN1, AP2A1, PELI2, ADAMTSL5, SLC4A2, BLOC1S4, LPAR1, MEX3B, CHD9, ZFHX3, KANK3, AIMP1, MAP3K21, ITGBL1, FLT1, ESYT3, CDIN1, CAMK4, CTSV, INHBA, CCDC192, SOX8, GLIPR1L1, PLEKHA5, RPL24, FABP3, LRRC27, PRSS12, PTPRR, TNNI2, CDH4, CXCL17, MT1X, ZNF565, USO1, ZDHHC11, SPATA22, SMARCA2, CEP192, JUP, SASH1, CRYBG1, PIWIL4, JADE1, DTNA, MLN, GORASP2, DYNC1I1, GRID1, ACSL3, GYPC, CSE1L, CD99L2, CCDC34, CRB2, DDX52, MYORG, CNOT3, GJA5, WDR17, SGMS1, REEP1, THBS2, SORBS1, TANC2, HLA-DRB1, MKX, TRMT1, DNAJC28, NFKBIZ, FGF12, SOBP, C17orf58, CMKLR2, ROBO1, UPP2, RHOU, MED18, CHUK, BMPER, TRIM29, ELMOD1, UTRN, BAIAP3, DNAJB4, DNER, ATOSB, ANKDD1A, PEMT, SERTM1, SCGB3A2, CDK2AP1, EIF4E3, SCARB1, FZD5, ACVR1, ADGRG6, CPA6, ZNF839, SAMD4A, LAMA5, RDH14, CLEC4E, FGF2, PPP1R2C, RNF152, SYT4, ASB12, A4GALT, APLNR, TRIP10, ZNF608, DBN1, NCOR2, HPS4, CENPI, GAS2L3, CST5, OSGIN1, SLC35F1, PFKP, NOP16, LTBP2, TRMU, TRABD2B, SERPINB5, UBE2D3, KCTD7, PARVB, AHDC1, ANK3, TPPP3, PHLPP1, BLACAT1, CSTF2T, TPBG, NRP2, CSNK1A1L, IL9R, IDI2, RIF1, FBXL17, JPH2, ZNF621, SLC16A9, FBP1, HAPLN3, LYRM2, TMEM178A, PRRC2B, NRCAM, ANKRD18A, ST8SIA2, SIK2, HPSE, ETV6, IQGAP2, DIXDC1, PRAC1, NPFFR2, SH3GL1, ANXA10, EPHB4, USP25, MOS, DUSP5, SPMAP2, UNC79, REM2, TRIM61, TMEM106B, LIN28A, CUEDC1, FOXD4L5, RABGAP1L, NATD1, PNMA1, MSRB3, ARAP1, CHRNA6, CHAF1A, POSTN, CLEC3A, DCLRE1A, SLCO4C1, NFAT5, SYT6, TEX46, ELF2, PREP, PPP1R2B, TMEM191B, PPP1R13L, SLC35A1, PAPSS2, PDE4D, SKIDA1, IFI44, EID3, TMEM126A, TNS3, DENND1A, SLC6A15, UNC13D, EFNA5, PPP2R5E, KCNK1, TFAM, NDRG1, PDGFA, PITPNM2, MYO3B, IGFBP3, INTU, P2RY2, STK32B, LRRC1, SLC7A8, CEBPZ, ALX3, LRRFIP1, FRG2B, DEFB4B, SNX9, ECE1, SEC16B, NTN4, ANKDD1B, IWS1, PREB, ZNF133, ASXL2, CD96, RABEP1, ANXA1, TEF, CBFA2T2, SERPINB11, SPMIP8, CCDC141, SPMIP4, ZNF462, MACF1, NDUFS6, TBC1D16, SAMD5, LGR6, SNRPG, KRT18, GGTLC2, CBR4, FNIP2, PGAM1, NOL6, IRAK1BP1, ATP6V1G1, MGLL, PMEPA1, ABCC1, PFKM, DACH1, DTWD1, TOR1B, ANKS4B, MINK1, SLCO4A1, ASXL3, CT45A10, ASIC2, ELOA, ZNF280D, SSTR1, GSE1, FBRSL1, PLEKHD1, MRPL20, WNT2B, SERPINH1, PIK3CB, KLHL29, TP63, EMP1, RIPOR2, ARPC5, COPS8, FAM220A, TMEM98, DDC, CD47, MCUB, ZNF48, MRPL35, HSBP1, ZHX2, DDX11, MANBA, SULT1A3, NEK7, SLC6A2, COL13A1, PARK7, SCYL2, LOC102724197, OR2S2, ZFP3, MRPL45, SMAD7, FAM222B, SQOR, NDFIP1, B3GNT2, SLC2A9, NARS1, ZNF678, JMJD1C, C11orf21, FGD2, PPFIBP2, UBR5, ANGPT2, CACHD1, TBX3, MTRF1, ZNF486, CYB561D2, LRRC37A, GRIA3, OXNAD1, PRR7, UBE2E1, H2BC9, FBXW2, RAB3B, PABPC5, FOXC1, C13orf42, PLEKHG4B, NXN, UACA, AEBP2, GCA, THEMIS, MFAP5, AP2A2, BRD3, BNIP3L, PTH1R, ITPRID1, CTLA4, CYP2D7, ALG11, RGS9, BFSP1, COX7A1, TRPC7, TENM3, SPAG17, PFKFB3, DNMBP, CARMIL3, NUP214, TMEM72, SMAD2, TNFSF8, URB2, FOS, GPAT3, SPATC1, PTEN, EPHA4, USP10, LRRC32, SLC8A1, AMELY, MYO1B, ARHGAP21, IGDCC3, PRORP, GPR87, SRGAP1, RNF125, PBX3, SRSF3, PARVA, GGA3, WNT3, SCAP, CWH43, CLDN10, ACTB, SH2B2, TTC21A, AADACL3, KALRN, VWA3B, TRPC6, RIPOR3, NCOA3, TXNL1, RAB25, PHF19, RARRES2, SULT1A4, DUSP16, PROM1, KDM4C, TBC1D30, ASAP1, PRUNE2, MRPL38, RS1, CLPSL2, PRND, HIF1A, FAM9C, TNC, KLF8, FGD3, ZNF862, LSR, KDR, RALYL, PRKRIP1, ATP6V1H, GNB1, XKR7, LAMC3, PTPN1, COA1, LRRC75A, NTMT1, ZBED6, HPGD, RASGEF1A, RARB, GTF2IRD1, AQP3, SCN8A, FRG2C, ZNF860, LSM6, KIAA1614, HES1, TNIK, SERP1, C9, LRIG1, B4GALNT2, FOXD1, KRT8, PXDN, PTCHD4, SLC2A1, RTP1, EPC2, EHMT1, MMP12, EGFLAM, FMNL3, ADGRL4, SCNN1A, CSNK2A3, ADGRA3, RCBTB1, CDH2
